Gene lists read by software from the paper's tables and supplementary files (Rummagene). Names were converted to human gene symbols, whatever the organism studied; row order is not kept.

Genes (14): ITIH1, SERPIND1, PGD, APOA1, SHBG, REG1A, LYVE1, SERPINE2, CCL14, AHSG, NOTCH2, ITIH4, HP, KNG1
Column: 41598_2025_Article_25321.nxml-Table_4-Unnamed_1

Genes (29): MSMP, BGN, KCNE5, ABO, MB, HP, ITIH4, PGD, COL5A1, SERPINE2, LEFTY2, MFAP4, HPX, KNG1, CHIT1, ITIH1, OLFML3, CCL14, HAMP, SERPIND1, PCYT1A, PCSK9, APOA1, FCGRT, GDF15, APOE, ADIPOQ, APOL1, MGP
Column: 41598_2025_Article_25321.nxml-Table_5-Unnamed_1

Genes (6): BGN, C1QTNF1, CCL25, GRN, TINAGL1, LEFTY2
Column: 41598_2025_Article_25321.nxml-Table_6-Unnamed_1

Genes (206): RELN, PCSK9, CYTL1, TREM2, SERPINF2, IL1RAP, CHRDL1, A1BG, ST6GAL2, DKK4, NRP2, CTSS, SCUBE3, FABP3, CFHR5, C1QTNF5, SERPIND1, MYL4, APOA1, TGFBR3, ADAMTSL2, HPX, CSF1R, POFUT3, HAMP, LCP1, NELL2, CCN4, PRSS2, PENK, MMP19, OLFM2, BRMS1L, PLTP, CLUL1, HRG, PROC, CLEC3B, BGN, WFDC1, QSOX1, PLA2G2A, AFM, OLFML3, XCL2, FAS, CDH17, ADAM11, CHST15, NLGN4X, LTBP4, SFRP4, MST1, REG3A, LY6G6C, IGFBP2, TIMP4, COL5A1, RCN1, FAM20C, C8G, MYOC, BTN3A2, AHSG, C6, C2, IL6R, THBS3, PLG, BMP6, PPT1, CPB2, F9, LBP, ITIH4, FCGRT, LGMN, CCL21, CD27, ITIH2, HP, HCLS1, PPBP, TNFRSF1B, CD5L, MAN1C1, GDF15, FBLN1, LARGE1, MFAP4, CST5, FCER2, ITIH3, COL3A1, APOE, BTC, FDPS, AMBP, HSPG2, FOLR2, CAMP, SERPING1, PDGFRL, B4GALT1, APOD, PRSS8, F10, SERPINA1, WTAP, VTN, LCN2, CPN2, GPNMB, CCN5, C5, CST6, GP5, KLKB1, COL15A1, CCL18, SELL, TFF3, SAG, IGFALS, ITIH1, FCN2, RNF8, KNG1, F5, FGG, NOTCH2, QPCTL, TNFRSF17, C7, CCL15, NLGN3, FMOD, LUM, REG1B, NPS, MGP, FUT8, LEFTY2, NLGN1, ADIPOQ, LILRB5, WFIKKN2, PROS1, MMP3, CRHBP, OAF, DCT, MSMP, APOL1, PHPT1, MET, LRATD1, C9, TXNDC15, THBS4, APCS, CFD, REG1A, C14orf93, SERPINE2, PDIA6, ABO, C3, INHBC, MATN2, PI3, LRRC4B, ART3, C1RL, CRISPLD2, ANGPTL3, CD14, LYVE1, THBS1, PGD, SMOC1, GSN, VSIG4, ANGPTL1, C1R, F11, HGFAC, A2M, MGAT5, SLITRK2, SHBG, PFN1, TNC, MB, CCL14, IL1R2, B4GALT2, AZGP1, METRNL, TCN2, ADA2, GNPTG, SAA4, JAML, RNASE6, BMP4
Column: 41598_2025_25321_MOESM2_ESM.xlsx-Upregulated_proteins_in_POAG-Gene_Symbol

Genes (322): C1R, FBLN5, FGFR3, C2, ANGPTL3, AMY2A, KLKB1, MMP10, GAS6, COL5A1, IL1R2, KERA, FAM20C, TWF2, LRATD1, RNF8, HAMP, REG3A, SEMA6D, LTBP4, PDIA6, LPL, GBP1, PROC, FSTL5, C6, OMD, TFF3, BAGE3, SLITRK2, GDF15, C1QTNF1, MFAP4, F7, ITIH4, PCOLCE, CDH17, SAA4, AOC3, AHSG, CA10, BTC, TNFRSF17, EBI3, CLEC11A, MSMP, VIM, BGN, KNG1, CYTL1, DBNL, DNAJB11, SLITRK1, ITIH2, TIMP4, APOE, GPD1, IL1RAP, QSOX1, ADAMTSL2, FCER2, PHPT1, IGFALS, FOLR1, PLTP, XCL2, PCSK9, RNASE6, MFGE8, TGFBR3, HP, APOL1, FGG, APCS, DAG1, KLK7, NPS, GP5, MB, FN1, CAMP, ITPK1, CPN2, PLA2R1, PENK, C1S, SHBG, THBS2, SMC3, LEFTY2, CCL15, HGFAC, PLG, FUT8, A2M, SLAMF7, CRISPLD2, IL6R, OPTC, GPR37, TCN2, SEMA3C, C8G, PLEK, PDGFRL, GPNMB, WTAP, C1RL, HPX, CHRDL1, SERPINF2, PCYT1A, PPBP, CDH1, NELL2, REG1A, MST1, ITIH5, FMOD, REG1B, PCDHGC3, HYOU1, RCN1, AIDA, CLUL1, CHGB, LILRB5, CD300LG, CD27, MMP3, AIF1, CXCL16, CTHRC1, LRP11, LCN2, MRC2, C3, CLU, DPYSL2, GM2A, SERPIND1, FCN2, FSTL3, ROR1, MESD, MIA, ART3, OLFML3, NLGN3, KCNE5, CD248, ABO, HRG, AFM, TFPI, MET, C1GALT1C1, TRIL, B4GALT1, FOLR2, CCN5, TREM2, SMOC2, CSK, PLA2G2A, RNASE4, SERPING1, TIMP3, CFHR5, CST6, HCLS1, SCUBE3, FETUB, DKK3, FBLN1, SAG, ADA2, VCAM1, QPCTL, HGF, EGLN2, GSR, A1BG, RGMB, MXRA8, SEMA3G, COL28A1, TFF2, NLGN1, PGD, SERPINE2, SYT4, MGAT5, NLGN4X, LYVE1, GRN, CLEC3B, SLITRK5, NRP2, CTSB, SMOC1, TINAGL1, COL15A1, C1QTNF5, LCP1, ATP13A1, SFRP4, MFAP2, B4GALT2, ITIH3, GNPTG, CCN4, HLA-G, PCYOX1L, SPATA9, SFRP5, SELL, EDN2, HLA-E, CXCL12, LDHA, BCAN, MMP9, CTSF, IL16, B2M, PLOD3, F5, KLK13, POFUT3, TNFRSF1B, ADAM11, WFDC1, F10, MGP, JAML, VWF, METRNL, VSIG4, FABP3, CFD, PRSS1, SCIN, MYL4, TMED9, RELN, DDRGK1, TP53I13, VTN, HNRNPA1, CHRD, CCL23, CHMP4A, CCL21, MATN2, CTSS, LBP, APOA1, CRHBP, GSN, PRSS8, TIMP1, SFRP1, VWA1, SPON2, TIPRL, C5, CD14, WFIKKN2, MRC1, THBS1, ST6GAL2, THBS4, CSF1R, AZGP1, SERPINA1, CCL18, GBA1, CHIT1, F11, LUM, B3GNT2, MYOC, MINPP1, COL6A3, FAS, CST1, APOD, CST5, TMEM132B, THBS3, PROS1, OGN, RNASE1, LY6G6C, CD5L, ADIPOQ, SELENOF, BMP6, FBLN7, SDCBP2, FCGRT, WNT5B, CCL14, F9, CPB2, DPT, LARGE1, PPT1, HSPG2, SCUBE1, IL1R1, CHST15, MAN1C1, COL3A1, ITIH1, GLDN, INHBC, IGFBP2, C9, MMP19, C7
Column: 41598_2025_25321_MOESM2_ESM.xlsx-Upregulated_proteins_in_EXG-Gene_Symbol

Paper: PMC12644463
